Source: Rummagene, which extracts columns of genes from supplementary tables. Genes are given as human symbols even where the study used another organism, and not in the table's order.

Genes (6): IGFBP3 ANKZF1 RPS18 NOS3 S100A9 SERPINB4
Column: Table2.xlsx-Sheet1-Supplementary_Table_2_List_of_Primers_used_for_qRT-PCR

Genes (579): KDM7A MAST1 ATP2C2 CHRM4 PLXND1 RARRES1 FGL1 CLEC2B PRDM8 GBP2 TRAF1 MMP1 RAB40C RASD2 TP63 PDE1A SDC4 ITGA7 FAM167A NR6A1 GAL3ST1 CDH1 CERS1 PRRX1 CA2 KCNN1 NGEF MAF ERRFI1 HK2 S100A8 B3GNT3 TMEM88 SH3BP2 NIBAN1 RHCG OASL ENO2 ITGA2 MAMDC4 TNFRSF1B ATG9B DERL3 POU5F1 ARLN HLA-DRB5 LOX TNFRSF9 CAMKV NOSTRIN PRSS53 EFNA2 KEL GALR3 TBC1D3C KCNK3 CA12 PPP1R3E ARAP2 RHOU HLA-DQB1 TRIM9 LRMDA MAML3 RORA APCDD1 DCN TNFAIP3 SLFN11 RRAGD PTX3 GABRD COL9A2 TMEM45B WFDC2 PLIN2 NSUN7 CSPG5 DDIT4 HPCAL4 NFE2 TMEM47 LIPG DNER GIPC3 THEMIS2 PPFIA4 GRAMD1B CREG2 IL1A RNASE4 SSC5D FA2H APLN DLX4 CIART LRG1 NIM1K FOS CPNE5 GALNT12 KLF17 TNFSF10 FIBCD1 TMEM238 NDRG1 FLT4 NFATC1 ST14 CLMN CLDN4 PTGS2 SLCO1B3 CEMIP SEPTIN3 PNRC1 LIF DMC1 TNNT1 SEC14L6 PAQR8 SLC11A1 FN1 RAB20 SIRPB1 IRAK2 ITIH4 ERO1A PCDH7 RASEF KIF21B RCOR2 CXCL3 ARID3A C2CD4A LOC112694756 GBE1 TIMP1 COL9A3 ANKRD34B INHBA PHF21B SPNS2 EGR1 BACE2 PFKFB4 SPINK5 LRAT PGK1 RNF223 SIRPA ACP3 C3 TRIB3 FZD8 MMP10 CHST11 CLDN7 CSF3 MB NOXA1 UPK1A GOLGA7B CHI3L1 OSCAR ADAM28 DEGS2 PROS1 EGLN3 B3GNT4 BIRC3 TCAF2 DDN SPAG4 PTPRH RAB42 KDM3A MYO15B G0S2 PARM1 ANO7 PCED1B HP LYPD3 BRSK1 STMN3 TNS1 IGFBP5 CES1 RELB GALNT3 GNG4 MLLT6 ANGPTL4 JAM2 SACK1B IRX6 NEUROG2 HLA-DQA1 EGR2 CKMT1B PDK1 TLE2 PRKAR2B SEPTIN5 PTGS1 KCTD11 RCN3 SLC1A1 CATSPERZ TRIB2 GRIN3B HLA-DMA CFAP44 ZC3H12D COL6A2 SLC16A6 IER3 ROBO4 GHDC RAB9B ARID5A MACROD2 HCAR3 MAN1C1 ENTPD2 AK4 CFAP96 INSIG2 ERFE ATG16L2 MST1 ODAD1 DCST2 VLDLR SMTN BACH1 EDN2 ZC3H12A MALL OBSCN HSF4 PAG1 NRN1L SULT1A3 CACNB1 IL11 EFNA1 GPR62 LRRC10B POFUT4 COL7A1 RRAD SHC2 ADSS1 TP73 NTRK2 PDZD4 FAM13A MTMR11 DNAH11 DUSP6 FGB SEC31B SYT5 CCDC191 S100A9 TCAP RIMKLA BHLHE40 HDAC5 MMP3 HLA-DRA FAM47E-STBD1 KCNMB4 EBLN2 STC2 SORBS1 C2orf72 P4HA1 CNTFR IL2RG STC1 SERINC4 SCN4B KCNC3 SCG5 PPP1R3B TLE6 SLC2A1 NES CYP4F22 FAXDC2 TCP11L2 N4BP2L1 MYH15 EFNA3 MNMIP1 CP TMEM178B ALDOC ISM2 SERPING1 TMEM132A AIM2 HOXA6 MT1F CXCL2 FAM110C INHBB HLA-DPB1 NKAIN1 BNIP3L GPR160 PCSK1 NKX2-1 EGR3 VWA5A PIK3IP1 SAA2 CCL28 PDGFB NEDD9 PRTN3 FAAH2 ADAMTS10 TMEM154 ADGRB1 UAP1L1 C11orf96 YPEL1 PCSK4 ZNF395 PTPRB HLA-DRB1 SHISA2 PLA2G4D CAPN12 LMO1 ARRDC3 KLHDC7B VEGFA RNF125 OLFML2A CDK18 TUBB2B HRH2 FCGR2A SLC39A8 CSF2 NAMPT PFKFB3 GOLGA8A SLC5A3 EFEMP2 TSPAN5 RPL36A-HNRNPH2 RIPPLY2 HSPA6 SERPINB2 COL27A1 PHLDA1 SLC8A2 PLAAT1 C4A SNCB LRRC39 ADGRG3 CTSS CCDC188 EYA1 SCD SCN1A SLC2A5 P4HA3 SH3GL3 KRT19 IL33 LGALS8 CRTAC1 IZUMO4 ACVR2B HLA-B RASAL3 JUN MYO1G LYPD5 IL17RB C1QL1 NPTX1 KIZ IL1B FGF11 ANG ARHGAP44 SERPINB4 TRIL CFB CALHM6 ACAP1 NT5E FOXL1 LRP2 MT1X ARL10 SRRM3 SNTB1 ADGRE2 FADS2 IL17C CFD ABO DIPK2A SYN3 SLCO4A1 CXCL1 INSIG1 MILR1 PLAU LHX1 HLA-DMB ARK2C TLR2 CRLF2 FABP3 LGALS9 SRD5A3 ELF3 SLC16A8 C2CD4C SEMA3A TM4SF19 SEMA4B MS4A10 MYB GBP5 CXCL10 DRAXIN SERPINE1 PDE4A PNLIPRP3 CD74 IGFBP3 SLITRK6 CCL20 TMEM145 OTUD7A HLX CASP14 FRMPD3 KISS1R C19orf38 ASCL2 CHRD MMP17 CA9 TSPAN18 SLC37A2 HILPDA WFIKKN1 SP9 NOS3 ARHGAP45 APBB1IP SERPINB3 S100A14 B4GALNT4 GJB2 CDH11 SPTLC3 TNIP1 NAGS BNIP3 IL4R SFTPD SYT7 TNFSF14 CDCP1 MTCL3 EVI2B ANKS1B SDK2 BHLHE41 SNCAIP TNFRSF6B PRELID2 ANKZF1 PCP2 NLRP1 TNFAIP6 TYMP SPRY1 PECAM1 MAP3K7CL MAFF CLYBL NRTN SNAP25 HLA-DPA1 TGFA C4B IGSF9B PLEK2 ZNF385A RORC CXCL8 FAM162A SLC45A1 EGR4 GBP4 SERPINA1 CYP4F11 ORAI3 FGG CIITA NFKBIZ ANKRD37 ATP8A1 LAPTM5 EXOC3L1 ZMAT1 IGFBP2 FZD10 RHBDL3 SLPI ANK3 MXI1 KCNS1 COL6A1 P2RY11 CIMAP1B TMEM74B CRABP2 FAM153A AJM1 TPBGL RASSF2 UCN ISG20 NID1 ITGB3 HCAR2 STAC2 TLCD3B COL13A1 PLEKHA4 RIMS2 ARNT2 AQP1 ITGA5 BCL11B LSP1 PRR18 SAA1 COXFA4L3 SLC17A7 PAX7 WFDC3 MAGI2 NTN3 GALNT16 PRG4 TREM1 MUC1 CEBPE FBXO39 JCAD MARVELD3 GPR146 PI3 PPP1R3G CCDC102B DMBT1 DHRS13 ELAVL2 TMEM45A ITGB4 PROCA1 CDH3
Column: Table3.XLSX-log2FoldChange_1_5_padj-Gene_Id

Genes (582): GABRD EBLN2 PLA2G4D ZC3H12A MYH15 PCP2 CCDC102B LRAT TNFRSF1B FN1 EGLN3 KIF21B CFAP44 DDIT4 CXCL2 BRSK1 NGEF NFE2 SEPTIN5 HLA-DQB1 C2CD4C CSF2 PTPRB PRDM8 ENTPD2 MST1 SLC1A1 AIM2 SLC11A1 SSC5D HSPA6 CLYBL IL2RG ELAVL2 PLEK2 FAAH2 SPTLC3 HRH2 SLC5A3 INSIG2 PFKFB4 NEUROG2 CFB DNAH11 HLA-DPB1 YPEL1 ADSS1 GBP2 SHC2 OASL SH3BP2 PCDH7 PPP1R3B ITGA7 NID1 AQP1 NDRG1 FAM167A ACP3 SNAP25 BIRC3 MT1X SFTPD IRX6 ACVR2B NTRK2 DCST2 SPINK5 IGFBP2 COL13A1 ARL10 MLLT6 ITGB4 MAML3 CYP4F11 NFKBIZ GNG4 ELF3 VWA5A ENO2 GPR62 EVI2B RAB42 PAX7 SRRM3 HCAR2 MAF KLF17 COL6A2 SLC16A6 SACK1B PGK1 C4B SRD5A3 ATP8A1 RASAL3 SH3GL3 TPBGL SLCO4A1 TMEM238 N4BP2L1 LRRC39 MAMDC4 SNTB1 ARID5A NAMPT CHRD GALR3 ERO1A RELB ADGRB1 TMEM154 TMEM88 SPAG4 LYPD5 NEDD9 NKX2-1 CIART PROCA1 GRIN3B NR6A1 RAB20 ISM2 NKAIN1 SPRY1 CIITA HLA-B SERPINE1 KCNS1 RAB9B DMC1 TBC1D3C EGR4 RRAGD SEMA4B BNIP3L EFNA1 NOSTRIN KLHDC7B ORAI3 FAM153A INHBA COL27A1 OTUD7A B3GNT3 SERPINB4 AJM1 RASSF2 LRP2 RIMKLA SNCAIP TM4SF19 KCTD11 FAM47E-STBD1 C2CD4A TMEM47 PLXND1 SMTN ARRDC3 COXFA4L3 THEMIS2 ARID3A C3 TRIB2 TMEM74B EGR1 FAXDC2 DMBT1 SERPINB3 GHDC GPR146 SULT1A3 RASEF EFNA3 KDM7A SDC4 CIMAP1B FABP3 COL6A1 NPTX1 RORA EGR3 TNFAIP3 MMP1 MAGI2 SERPINB2 PIK3IP1 NOS3 IZUMO4 PRELID2 GBP4 TCAP PCSK4 HP LRRC10B FLT4 SLC45A1 SERPINA1 LHX1 MMP17 ITGA5 COL7A1 PRTN3 SEC31B IGFBP3 CXCL3 RASD2 PRRX1 POU5F1 IL4R CDH11 MTMR11 BHLHE41 NPBWR1 GALNT3 NLRP1 TCAF2 RHBDL3 ZC3H12D PTGS1 HSF4 WFDC2 SDK2 CALHM6 ISG20 CES1 SP9 TUBB2B ATG9B COL9A2 CLDN4 APCDD1 ITIH4 SYT5 ANKRD34B ANKZF1 NOX5 PROS1 CA2 SLC8A2 RPL36A-HNRNPH2 HLA-DMB ADGRG3 PDE4A TNS1 PARM1 CSF3 C1QL1 CTSS ALDOC TLR2 ARHGAP44 S100A14 CHI3L1 CP PCSK1 ITGA2 NRTN PTGS2 TSPAN5 SPNS2 RNF223 CEBPE NIBAN1 TREM1 POFUT4 PRG4 NIM1K MMP3 PI3 CA9 FZD8 NOXA1 BNIP3 P4HA3 LYPD3 ARAP2 TP63 TLCD3B SIRPA MMP10 CSPG5 FGL1 SNCB IL11 GIPC3 PDK1 SERINC4 MB H2AC19 IL17C UPK1A JCAD DUSP6 HLA-DPA1 P2RY11 SCG5 BACE2 CREG2 IL1A BCL11B ANGPTL4 HK2 GPR160 PHF21B CRLF2 PDZD4 C4A BHLHE40 SEPTIN3 NES INHBB NT5E RRAD PLEKHA4 ITGB3 PAQR8 TMEM145 GJB2 EFEMP2 CAPN12 KDM3A ZNF395 PTX3 HDAC5 MTCL3 APLN LMO1 BACH1 ADAMTS10 RHCG SLC2A1 SLCO1B3 AK4 FAM162A PNRC1 CASP14 ERRFI1 FAM110C SHISA2 SOD2 TRIM9 SEMA3A KEL PFKFB3 MAP3K7CL EXOC3L1 S100A8 ARK2C CA12 ZMAT1 TNIP1 PRKAR2B PAG1 RORC EGR2 C11orf96 CDCP1 DDN LGALS8 CCDC191 S100A9 FOS DERL3 MT1F CCL28 SLC17A7 B4GALNT4 TP73 PLIN2 RNF125 CXCL8 HPCAL4 DEGS2 APBB1IP CFAP96 PPP1R3G TMEM178B B3GNT4 DLX4 GALNT12 IL17RB UAP1L1 COL9A3 ERFE KCNC3 FAM13A FOXL1 JAM2 ROBO4 SLC37A2 SLC39A8 ACAP1 TRIB3 KIZ CERS1 CPNE5 MS4A10 TNFSF14 GOLGA7B HLX ANKS1B LRG1 CAMKV INSIG1 G0S2 KCNN1 TYMP PDE1A PDGFB TGFA SYT7 EYA1 CFD FRMPD3 TMEM132A FA2H FCGR2A GBP5 SAA2 SIRPB1 HLA-DMA MARVELD3 SCD IL33 HLA-DRB5 TLE2 TSPAN18 FZD10 TMEM45A NTN3 EFNA2 NFATC1 MYO15B STMN3 SLFN11 NRN1L ST14 FGF11 PLAAT1 KCNK3 RARRES1 ZNF385A PPFIA4 GALNT16 ABO MILR1 MALL ARHGAP45 IGSF9B OLFML2A MUC1 STAC2 STC1 DIPK2A CRTAC1 LGALS9 MYB OSCAR TRIL NSUN7 CHRM4 LIF KISS1R FIBCD1 IL1B PRR18 SLC16A8 ARNT2 MXI1 CACNB1 CKMT1B IGFBP5 ATG16L2 MAN1C1 CHST11 SLITRK6 MAST1 RHOU GAL3ST1 FGG SERPING1 PLAU TLE6 CDH3 CLMN ASCL2 TRAF1 RNASE4 OBSCN HCAR3 ARLN C2orf72 HILPDA MACROD2 LOX CATSPERZ SLPI HLA-DRA TNFRSF6B SCN4B LSP1 CLEC2B SEC14L6 FBXO39 RIMS2 FADS2 CLDN7 RCOR2 SLC2A5 KCNMB4 CEMIP P4HA1 TCP11L2 MNMIP1 IER3 HLA-DRB1 UCN ADAM28 CRABP2 DRAXIN TIMP1 ANKRD37 TNNT1 ADGRE2 VLDLR KRT19 STC2 GRAMD1B ATP2C2 WFIKKN1 SORBS1 ANO7 RAB40C PNLIPRP3 CYP4F22 ANK3 TMEM45B PCED1B PPP1R3E PTPRH C19orf38 CDK18 RCN3 CD74 TNFRSF9 CCDC188 FGB TNFSF10 DCN HOXA6 DHRS13 SYN3 ANG LRMDA SCN1A NAGS RIPPLY2 GOLGA8A SAA1 CXCL10 JUN CXCL1 CNTFR GBE1 EDN2 PRSS53 MAFF HLA-DQA1 ODAD1 WFDC3 LIPG TNFAIP6 PHLDA1 PECAM1 VEGFA IRAK2 CDH1 CCL20 DNER MYO1G LAPTM5
Column: Table3.XLSX-log2FoldChange_1_5_padj-Gene_Name

Genes (248): DAGLA COTL1 WNT9A TAGLN PLCXD2 KRT34 LOXL4 SYNPO DKK3 FHL2 ABCA8 CMKLR2 VGLL3 FST HOXC13 MAP2 LOC102724560 PLAC8 CPA4 PSG1 JDP2 TUFT1 CSF2RA SERTAD4 SLC7A11 COBL IGSF23 COL12A1 DAB2 PTGES LBX1 CABLES1 FOXN1 POU3F1 CDC42EP3 PSG2 UNC13D MFAP5 ZNF469 NME1-NME2 CCBE1 PLCH2 SLC2A9 CYGB RFLNB ATP6V0A4 ABAT WWC2 FLNC NKX1-2 CLDN16 FBXW10 SPATA18 SBSPON LYPD6B ARHGAP29 ANXA8L1 PSG6 LY6D NTN4 CRYAB EYA4 MYL9 KLHL4 STRA6 LIMS3 CACNG4 HSPB8 PHLDA3 TXNRD1 KLHL13 VEPH1 ADAM12 CLIC3 AJUBA DACT1 ISLR2 ZNF365 CCND1 PALLD MYPN LIMS2 ID3 HOXD3 CLCA2 NXNL2 UPK3B HCN4 NXF3 FTCD ALPK2 BMP6 ANO2 NEXN CLDN9 LIMA1 TENT5B EFR3B CLDN1 PCDHGA4 NYAP2 CD24 GSTM4 ZNF704 ALDH3A1 IL7R ASB5 KRT80 KCNB1 VIT CALB2 ATP8B1 PTPRQ IGFBP7 RSPO3 PSG5 GDNF LAMA4 TRNP1 EFEMP1 ROR1 PREX1 BMP5 NFATC2 RFPL4A ANKRD1 ODAD2 HECW1 CLCN4 EDN1 RTL9 SLC43A2 MAP1B SYNE1 RELN ACTC1 RGS20 CCN2 VSIR PTHLH HTR1D C6orf132 CYP24A1 LDLRAD2 HUNK PGM5 BCAS4 OLFML2B AHRR ADAMTS2 NPPC RBM20 CXCR5 INPP5D DKK1 CCN1 TPM1 FBXW10B LGR5 RNF182 PAPPA PAPSS2 MAMSTR TLX1 ADAMTS15 GPR87 MYLK PRLR GLP2R DOK7 OLFML1 GLI2 KRT7 OSGIN1 ALPP MUC3A KRT6A SPATA4 P3H2 ELAPOR1 CHD9NB PTCHD4 CARMIL2 NGF NECTIN4 IL18 FBLN5 S1PR3 ARHGAP20 IKBKG CRIM1 SNAI2 QPCT FSTL1 TMTC1 OAZ3 RNF103-CHMP3 FBN2 RTN4RL1 CNKSR3 EPB41L3 PSG9 ABCA12 CD34 AMOTL2 SYDE2 IHH SVEP1 MMP24 OTOGL FSTL3 KCNRG LAYN ELFN2 BDNF STON2 GADD45A CLDN6 BTG2 DLX2 EVA1A PLEKHA7 ATOH8 AMOT ABCG2 NRG1 MATN3 LOC102723553 THBS1 KANK4 PPFIBP2 KRT86 EMP1 TSPAN8 AQP5 KRT81 CGN SLC27A2 SYT16 BAMBI C4BPB KLHDC7A DUSP8 CD177 PDE5A CD8A TMEM52B KCNH1
Column: Table3.XLSX-log2FoldChange_-1_5_padj-Gene_Id

Genes (247): HSPB8 CSF2RA IGSF23 POU3F1 OLFML2B ZNF469 IL18 BMP6 ATP8B1 NECTIN4 CYP24A1 EVA1A ALDH3A1 SLC43A2 ARHGAP29 HTR1D SBSPON QPCT FSTL1 AHRR NME1-NME2 RSPO3 VSIR TMEM52B DACT1 OLFML1 ADAMTS15 MFAP5 CLCA2 PTHLH TXNRD1 COTL1 ANXA8L1 ATP6V0A4 KCNH1 IKBKG ELAPOR1 PAPSS2 CPA4 NFATC2 ANKRD1 SERTAD4 C4BPB RNF103-CHMP3 LOXL4 PDE5A THBS1 OSGIN1 PTPRQ MYPN KANK4 ABCA12 CD8A KCNRG MYL9 RNF182 CD34 KRT7 RGS20 EFR3B SNAI2 CLDN16 TAGLN NEXN RTL9 PLCXD2 HECW1 NYAP2 ZNF704 BTG2 SYDE2 ALPK2 COBL ABCG2 CRIM1 TUFT1 ATOH8 GLI2 S1PR3 NTN4 LIMA1 CCBE1 RELN DAGLA LIMS3 CLCN4 IHH C6orf132 FTCD FOXN1 KRT86 RTN4RL1 UPK3B ODAD2 GADD45A PSG2 RFPL4A TRNP1 ALPP P3H2 GLP2R ACTC1 LIMS2 LAMA4 TLX1 CD24 PHLDA3 SPATA4 EMP1 VGLL3 TSPAN8 EPB41L3 MATN3 PSG5 FBXW10B PSG9 CALB2 HOXC13 FBLN5 MYLK DAB2 CLDN6 MATR3 GPR87 ZNF365 NPPC NKX1-2 PLEKHA7 HUNK STRA6 CLDN1 OTOGL WWC2 BMP5 FBN2 KLHL4 LGR5 PALLD AMOTL2 CXCR5 GSTM4 BDNF CNKSR3 AQP5 PLAC8 KRT6A PTGES RFLNB DKK3 UNC13D MAP2 CGN TENT5B ANO2 HCN4 PCDHGA4 KCNB1 PSG1 RBM20 ADAM12 CLDN9 F8A2 CMKLR2 FBXW10 SPATA18 DKK1 INPP5D VIT ADAMTS2 KLHL13 CARMIL2 MAMSTR CLIC3 VEPH1 CYGB LYPD6B LY6D EFEMP1 PREX1 ABCA8 PTCHD4 KRT81 OAZ3 JDP2 CRYAB SLC27A2 COL12A1 LAYN CCN1 SYT16 AMOT CABLES1 NRG1 SLC7A11 BCAS4 KRT80 DOK7 SVEP1 CACNG4 CD177 LDLRAD2 SYNPO KRT34 PAPPA GDNF AJUBA TMTC1 BAMBI WNT9A PPFIBP2 NXF3 NXNL2 ELFN2 MMP24 FST EYA4 ABAT KLHDC7A MAP1B ID3 FHL2 CCN2 STON2 ASB5 ARHGAP20 FLNC FSTL3 PGM5 LBX1 SLC2A9 DUSP8 MUC3A IGFBP7 SYNE1 DLX2 PRLR EDN1 CCND1 PLCH2 ISLR2 TPM1 NGF HOXD3 IL7R PSG6 ROR1 CDC42EP3
Column: Table3.XLSX-log2FoldChange_-1_5_padj-Gene_Name

Genes (54): CP CRLF2 DNAH11 PLA2G4D FBXO39 CCL20 CHI3L1 MS4A10 S100A8 CRTAC1 SERPINB3 LRG1 HP TNFRSF6B HLA-DQA1 KISS1R CASP14 ASCL2 SLITRK6 HLA-DQB1 CSF2 SNCAIP HCAR3 EGLN3 SCG5 GJB2 COXFA4L3 SPRY1 PRTN3 MAF CEMIP MMP10 PPP1R3G TREM1 FAM153A CA12 KCNN1 PPFIA4 APLN STAC2 S100A9 DMBT1 PNLIPRP3 C2CD4A CSF3 CA9 IL33 CFAP96 MB SERPINB4 HRH2 FGF11 ATG9B HCAR2
Column: Table3.XLSX-Top_70_Upregulated_Genes-Gene_Id; Table3.XLSX-Top_70_Upregulated_Genes-Gene_Name

Genes (48): ALPP CARMIL2 OTOGL CPA4 RNF103-CHMP3 PTPRQ ALPK2 NEXN FBN2 GLI2 PSG6 PPFIBP2 LOC102723553 DAB2 VIT CXCR5 MYL9 CCBE1 C4BPB BMP5 ANO2 KRT34 IHH PSG1 ANKRD1 ABCA8 PSG5 CACNG4 PSG9 CD177 NGF MYPN CLDN16 RNF182 STRA6 KANK4 PGM5 SPATA4 MFAP5 KRT80 ASB5 KCNH1 RFPL4A IGSF23 NPPC OLFML1 CCN2 PSG2
Column: Table3.XLSX-Top_70_Downregulated_Genes-Gene_Id

Genes (48): CD177 ABCA8 IHH PSG1 VIT C4BPB ANKRD1 DAB2 KRT34 RNF182 OLFML1 IGSF23 GLI2 CARMIL2 MYPN CCN2 NPPC PGM5 PSG9 MYL9 PSG6 RNF103-CHMP3 CCBE1 RFPL4A ALPP SPATA4 PSG2 F8A2 NGF MFAP5 ANO2 PPFIBP2 KRT80 KANK4 PTPRQ NEXN FBN2 ALPK2 PSG5 STRA6 CXCR5 BMP5 OTOGL CLDN16 ASB5 CPA4 KCNH1 CACNG4
Column: Table3.XLSX-Top_70_Downregulated_Genes-Gene_Name

Genes (140): ROR1 MAP2 BMP5 FLNC NPPC CARMIL2 IHH CRIM1 BMP6 CD34 KLHL13 PTPRQ CPA4 NGF KRT81 DKK1 HCN4 STRA6 MAP1B KANK4 GADD45A LGR5 RFPL4A UPK3B MYPN PAPPA SVEP1 CCND1 NME1-NME2 PTHLH KLHL4 RFLNB PSG1 ALPP AHRR CLIC3 EPB41L3 OAZ3 COBL VIT KRT7 ABCA8 NECTIN4 KCNH1 GDNF PGM5 PLCXD2 KRT80 KRT34 CCBE1 ANKRD1 ATP6V0A4 ELFN2 CRYAB NXNL2 TRNP1 LOC102723553 GLP2R PLCH2 LYPD6B KRT86 CLDN9 KLHDC7A CLDN6 KCNRG OTOGL HOXD3 OLFML1 ABAT FSTL1 TAGLN LIMA1 CACNG4 EDN1 ADAM12 CMKLR2 RNF103-CHMP3 CNKSR3 PRLR CCN2 TENT5B CHD9NB INPP5D PSG9 CLDN16 ANO2 PSG5 IL18 LAYN ELAPOR1 EFEMP1 ASB5 RSPO3 CSF2RA DLX2 MUC3A LDLRAD2 MFAP5 OSGIN1 CYGB PSG2 ALPK2 DAB2 DOK7 VGLL3 S1PR3 MYL9 SPATA4 RNF182 GLI2 PTCHD4 SPATA18 NKX1-2 MATN3 NEXN PPFIBP2 PAPSS2 THBS1 SBSPON RTL9 NYAP2 ACTC1 LIMS3 HSPB8 CLDN1 TSPAN8 CYP24A1 ADAMTS15 IGSF23 LIMS2 C4BPB CD177 SLC27A2 IL7R CCN1 PSG6 VSIR CXCR5 FBN2 VEPH1
Column: Table3.XLSX-Log2FC_-2_FDR_Y-Unnamed_0

Genes (140): LGR5 PSG6 DOK7 CARMIL2 CMKLR2 CYGB NKX1-2 NGF HOXD3 CCND1 CACNG4 GLI2 MYPN CRYAB KANK4 PSG5 RNF182 DAB2 PSG9 ROR1 UPK3B STRA6 RNF103-CHMP3 PLCXD2 EDN1 DKK1 IL7R KRT86 PSG1 TAGLN MAP2 F8A2 GLP2R NYAP2 PAPSS2 NPPC CLIC3 FSTL1 SVEP1 S1PR3 OSGIN1 THBS1 HCN4 ATP6V0A4 TRNP1 IL18 BMP6 CCN2 CLDN16 DLX2 GDNF ABCA8 KCNRG PTHLH FLNC PAPPA CPA4 PGM5 PTPRQ MAP1B GADD45A OLFML1 CCBE1 MUC3A ALPP CCN1 BMP5 CYP24A1 RSPO3 CLDN6 NME1-NME2 EPB41L3 ELAPOR1 ANO2 LIMS3 KLHL4 VGLL3 INPP5D AHRR ABAT TSPAN8 SLC27A2 LYPD6B CD177 KCNH1 PLCH2 ELFN2 KLHL13 CNKSR3 CSF2RA ADAMTS15 RTL9 VEPH1 ALPK2 OAZ3 C4BPB CD34 SBSPON VSIR RFPL4A SPATA4 ADAM12 CLDN1 ANKRD1 NXNL2 LAYN VIT KLHDC7A CRIM1 EFEMP1 PRLR ASB5 CLDN9 NECTIN4 HSPB8 LIMS2 IHH CXCR5 MATR3 PTCHD4 RFLNB LDLRAD2 COBL IGSF23 OTOGL SPATA18 LIMA1 KRT34 KRT81 PSG2 ACTC1 MFAP5 FBN2 PPFIBP2 NEXN TENT5B MYL9 KRT80 KRT7 MATN3
Column: Table3.XLSX-Log2FC_-2_FDR_Y-Unnamed_1

Genes (355): MALL CFAP96 GRIN3B S100A14 SPINK5 TSPAN18 RASEF SLC11A1 ANGPTL4 PRR18 SIRPB1 CHST11 FA2H ATG9B C4B NRN1L TRAF1 NGEF COXFA4L3 KCNS1 SP9 TMEM145 DCST2 COL6A2 COL13A1 CHRD EYA1 FLT4 CCDC102B ITIH4 RORA SHC2 SLFN11 GBP4 PCDH7 INHBB TRIB2 SNCB KCNK3 RHCG FGF11 CA9 MAFF LRG1 INHBA CXCL10 TNFAIP3 HSF4 VLDLR SCG5 AIM2 PNLIPRP3 CD74 MT1X IL1B SPNS2 ARRDC3 TP73 MMP3 CES1 MAP3K7CL ZC3H12D SLC17A7 SYT5 LOX GPR62 PPP1R3G NT5E RASSF2 GPR146 SLC2A5 RIMS2 PI3 PLIN2 SH3GL3 NTN3 LRAT NOS3 FBXO39 SLITRK6 ERRFI1 ZNF395 B3GNT4 PLAAT1 AK4 IGFBP5 CFAP44 MMP1 BNIP3 TREM1 SPRY1 PRTN3 GAL3ST1 IL11 G0S2 SCN1A EFEMP2 ITGA2 TMEM45B SDK2 TNFRSF9 CPNE5 GNG4 FAM110C EFNA1 NDRG1 CXCL2 CXCL3 SLCO1B3 IGFBP3 FAM13A IZUMO4 EGR3 SYT7 C11orf96 N4BP2L1 ABO OSCAR HRH2 NTRK2 CLEC2B TNS1 IER3 ITGB3 TPBGL P4HA3 HLA-DRA OLFML2A S100A8 HLA-DRB1 RRAGD GOLGA8A SH3BP2 RCOR2 COL6A1 DRAXIN VEGFA FOXL1 ADGRG3 PPP1R3E RASAL3 SERINC4 MS4A10 STC1 PLA2G4D NEDD9 GJB2 SNCAIP LYPD5 MUC1 ADGRB1 ANG MMP10 MYO1G FABP3 BACE2 HLA-DQB1 TMEM74B ELF3 MILR1 NIM1K SERPINE1 PPFIA4 RORC KCTD11 C2CD4A TMEM47 EFNA3 MAML3 YPEL1 FAAH2 INSIG1 ARL10 GABRD ADGRE2 PTGS1 FCGR2A NFKBIZ C2orf72 RIMKLA MXI1 ANKRD37 CRLF2 CXCL1 ITGA5 CCL20 TNFSF14 MAMDC4 FAM167A CYP4F22 HLA-DRB5 SERPINA1 TRIM9 GALNT12 WFDC3 ALDOC CIMAP1B BIRC3 PLAU PIK3IP1 WFIKKN1 SERPINB3 PDE1A P2RY11 FGB RNF125 TNFAIP6 APLN STMN3 ANKS1B PTGS2 ARNT2 NFE2 FGL1 IL17C SEMA4B HK2 TM4SF19 PCP2 IGSF9B BNIP3L HLA-DPB1 CDCP1 B3GNT3 CEBPE IL33 SPAG4 SYN3 CASP14 SEMA3A PFKFB4 RCN3 PFKFB3 CA2 PDGFB CSPG5 KCNC3 APCDD1 NKX2-1 HP DDIT4 EGR2 SIRPA CAPN12 SLCO4A1 CEMIP RASD2 NEUROG2 DUSP6 GBP5 WFDC2 RNASE4 BRSK1 CFB KCNN1 PECAM1 ISM2 PTPRH TLR2 TNFRSF6B FAM162A CDH3 ATP2C2 MB NR6A1 MNMIP1 PCSK1 ACAP1 TMEM88 LAPTM5 TLE6 PAX7 RRAD SLC45A1 TCAF2 LRP2 ANKZF1 CSF2 IL2RG P4HA1 CXCL8 PDK1 PAG1 DNAH11 CHI3L1 LRRC10B FZD10 PRDM8 CERS1 FIBCD1 GHDC LHX1 SCN4B HILPDA PDZD4 PTPRB CDH1 RNF223 SCD LIF CSF3 KISS1R ACP3 FGG STAC2 EVI2B DMBT1 SAA2 PRRX1 CALHM6 CP CRTAC1 HLA-DPA1 UPK1A NAMPT ADSS1 DCN JAM2 EGLN3 KLHDC7B GRAMD1B TMEM45A ENO2 MAF SAA1 S100A9 CDK18 AJM1 SERPINB4 ASCL2 OTUD7A TMEM178B NIBAN1 NKAIN1 GIPC3 CTSS ISG20 CA12 FAM153A HLA-DQA1 HCAR2 HLA-DMA JCAD CCDC188 CATSPERZ HPCAL4 GOLGA7B IL1A ATG16L2 SLC16A6 HCAR3 SERPING1 ANKRD34B ADAM28 SPTLC3
Column: Table3.XLSX-Log2FC_2_FDR_Y-Gene_Id

Genes (358): GOLGA8A RNF223 CLEC2B BACE2 CCL20 GRAMD1B C4B HPCAL4 SERPINA1 CRTAC1 BRSK1 S100A14 IL17C FGF11 MB TRAF1 FOXL1 PTGS2 ARL10 SERPINE1 MAF WFDC3 TNS1 FZD10 ANKS1B CXCL1 PPP1R3G NAMPT SH3GL3 RNASE4 IGFBP5 TMEM178B ATP2C2 MUC1 RCOR2 LOX TRIB2 TMEM145 C2orf72 CSF3 PLIN2 CTSS ADGRG3 ITGA5 MAFF AK4 NPBWR1 SPNS2 KCNC3 PCP2 FAM167A CIMAP1B SYT5 CASP14 FAM162A FAM110C EFNA1 TSPAN18 UPK1A DMBT1 PLAU CA2 VEGFA FBXO39 SERPING1 IGSF9B GALNT12 CHI3L1 ALDOC PRRX1 INHBB CP GJB2 CEBPE JCAD SNCAIP LRRC10B ABO PDE1A PAG1 HSF4 GPR62 NEUROG2 PCSK1 GNG4 LRAT COXFA4L3 STC1 OSCAR ITGB3 NOS3 CSPG5 SPAG4 CXCL10 RASD2 ANGPTL4 TMEM45A CERS1 CXCL3 LYPD5 GOLGA7B ADAM28 SEMA4B MILR1 PDZD4 ADSS1 CHRD N4BP2L1 NRN1L CPNE5 SAA1 SIRPA FABP3 RIMKLA NTN3 HLA-DRB5 ANKRD37 SLITRK6 S100A9 FIBCD1 SCN4B RASSF2 ADGRB1 DDIT4 BNIP3L CCDC102B C2CD4A EYA1 LHX1 GRIN3B IER3 TLE6 NFKBIZ MXI1 PI3 HK2 PTPRB SPINK5 B3GNT4 ANKRD34B MT1X RRAD S100A8 SAA2 ISM2 JAM2 FAM153A APCDD1 KCNN1 TNFRSF6B PAX7 MAMDC4 TNFSF14 ADGRE2 DCN CRLF2 TMEM47 HLA-DRB1 SCG5 PIK3IP1 YPEL1 INHBA SERINC4 EGLN3 NIBAN1 ITIH4 MS4A10 RRAGD PTPRH STMN3 PDGFB TMEM88 TM4SF19 CA12 HLA-DMA PDK1 KCNK3 HLA-DQA1 TNFAIP3 ELF3 CALHM6 NFE2 DNAH11 LIF IZUMO4 GBP4 EVI2B NGEF EGR2 NDRG1 GAL3ST1 ITGA2 RASEF DRAXIN EFEMP2 DUSP6 SCN1A OLFML2A P2RY11 COL6A1 BNIP3 BIRC3 CFB PRR18 ARNT2 SIRPB1 SERPINB3 HCAR3 G0S2 RHCG FA2H B3GNT3 MNMIP1 TP73 WFDC2 PRDM8 CEMIP NR6A1 TNFRSF9 ANKZF1 PPFIA4 AJM1 CAPN12 NKX2-1 NOX5 C11orf96 NTRK2 GPR146 RNF125 WFIKKN1 KISS1R COL13A1 GIPC3 RIMS2 SH3BP2 SLFN11 IL2RG PECAM1 KLHDC7B NIM1K RORC CXCL8 FGL1 PFKFB4 NKAIN1 PFKFB3 KCTD11 EFNA3 TMEM74B CATSPERZ PCDH7 HLA-DRA TMEM45B MMP1 CDK18 CXCL2 SLCO1B3 MALL CES1 KCNS1 PPP1R3E IGFBP3 HLA-DQB1 ENO2 SLC16A6 MMP10 SPRY1 RORA LRG1 INSIG1 STAC2 IL33 GABRD MMP3 IL1A OTUD7A LRP2 SLC2A5 IL1B AIM2 ARRDC3 PLA2G4D MAP3K7CL APLN ASCL2 SLC17A7 HLA-DPB1 PTGS1 CYP4F22 P4HA3 ACAP1 PNLIPRP3 ZNF395 FGB ACP3 SLCO4A1 GBP5 P4HA1 SHC2 SDK2 CDH1 SNCB FAAH2 LAPTM5 FLT4 SYT7 HRH2 SPTLC3 NEDD9 SOD2 SYN3 CDCP1 CHST11 IL11 CFAP96 CDH3 RASAL3 CSF2 SCD EGR3 ZC3H12D GHDC ANG PLAAT1 TPBGL SLC45A1 FAM13A TLR2 SERPINB4 CFAP44 CA9 TREM1 MYO1G SEMA3A SP9 HLA-DPA1 ISG20 VLDLR HILPDA TNFAIP6 CCDC188 TCAF2 NT5E COL6A2 HP RCN3 FCGR2A FGG MAML3 PRTN3 ATG16L2 ERRFI1 CD74 DCST2 SLC11A1 ATG9B TRIM9 HCAR2
Column: Table3.XLSX-Log2FC_2_FDR_Y-Gene_Name

Genes (25): SERPINB4 ITGB4 TINAGL1 IGFBP3 RPS13 CKMT1B PLOD1 GAPDH ZC3H12A RPS27 SERPINB2 COL7A1 CNOT2 TPI1 RPL10 ZNF385A PLEKHA5 RPL23 S100A9 RPL21 NOS3 FOS ANKZF1 CDK3 JUN
Column: Table6.XLSX-26genes_across_all_five_models-Unnamed_1

Genes (859): GJB7 MAMDC4 MOB3A UPK1A KLHL35 EYA1 HAS2 IL32 S100A8 IGFBP5 SNCAIP ITGB2 ADGRG3 KLF17 TMEM255B ADAMTS10 TLE2 TNFRSF25 SLC43A3 ARL10 TMEM88 ERVMER34-1 C2orf72 GABRD ADM C17orf113 SEPTIN3 RCN3 SLC16A1 CYP26B1 SERPINB3 TC2N INHBB RASSF2 KISS1R MXI1 IER3 FAXDC2 ANO7 PLCXD1 CHSY1 TIGD7 GPR160 FOS NFKBIE WFIKKN1 PTX3 ZNF624 IGFBP3 AKT3 PCSK4 ERO1A PAM SH2D2A IL11 COL6A2 PTPRO P3H3 CLMN PLOD1 NEBL ZSWIM5 GINS2 DUSP5 GPI GJB2 CFAP44 COXFA4L3 P2RY2 SLC45A1 MAFF GPR62 CXCL1 LIF PDE1A CD74 JCAD NOP53 PFKP CA9 MILR1 HOMER1 DCN FAM110C POLI ASIC3 HDAC5 SLITRK6 BNIP3 TNIP1 AJM1 FZD8 LIPG SLCO4A1 TNFAIP3 ENTPD2 ANTXR2 LSP1 USPL1 CDH3 CYP2D7 SOD2 KEL CSF2 C4B RASD2 LONP1 MLLT3 GALNT16 BHLHE40 HP TNFRSF9 MPI FBXO39 CA5B PECAM1 CDYL2 PAICS CLDND1 ADAM28 CA12 CFD HCAR3 PCED1B KYAT3 CASP14 BACE2 RPS6KA5 MXRA7 PPP1R3G TINAGL1 SHB ANKRD37 CRLF1 RRAD IL1B CSNK1E HRH2 ZC3H12D RNF122 ZBTB7C SCN4B NT5E OSMR AZIN2 MTMR11 INSIG2 SEC14L4 MLLT6 VKORC1 ORAI3 MUC1 KDM6B TREM1 P4HA3 EGR3 PTGS1 RIMS2 TBC1D3C STYK1 GRIN3B MMP1 MTARC1 SLC17A7 CYP2J2 CCDC159 TP63 SNTB1 PPP1R3E COL7A1 B3GNT4 PRKAR2B MIF SEC61G GRAMD1C PDK3 RORA SMPD3 PNLIPRP3 ST3GAL6 NAB1 EVI2B IL20RB EGLN1 SMC2 TGFA STAC2 KLF11 TTLL3 EPOP KCNQ3 RIPPLY2 CKMT1B HLA-B SH3BP2 FBXO48 MAGI2 AK4 CCL20 CDK18 FADS1 CCL28 ZNF136 TMEM132A CIART SFXN3 PAX7 CSF3 PARM1 PTPRB NTRK2 DMBT1 SORBS1 HOXA6 CASP8AP2 VLDLR CAPN12 PRIM1 SPAG4 CAMK2N2 RNF112 CHST11 TCAF2 RAB38 RPL36A GALNT18 FAAH2 MT-CYB KREMEN1 LNPK H3C3 BHLHE41 COCH DNAJC18 NFATC1 MMP10 HLX KCNMB4 SLC11A1 LRG1 ABO ERRFI1 MACROD2 ATG16L2 PIGA CDCP1 MALL SLC2A5 ELAVL2 RUNX1 GBP4 DNAH11 SMYD2 SLPI ABCA9 IL17RB IL1A KCNN1 DLX4 ETS2 KCNS1 SAA2 DHRS13 MT-CO2 SDK2 CES1 ERFE VMP1 BCL2L2-PABPN1 ACP3 ANG CEP15 TNFSF14 FAM47E-STBD1 SLC26A6 CA2 HLA-DRA MST1 SERPINB2 STC1 ARID3A NAB2 MASP2 JUNB TRIM45 N4BP2L1 FZD10 RAB43 DDIT4 AIF1L SLC37A2 SPINK5 PPM1J C1QL1 C3orf70 HPRT1 ZFP37 PITX2 CCDC191 BRICD5 MS4A10 MYO1G SPRY1 TPT1 VEGFB TCAP PLXNB3 GOLGA8A DMBX1 GBP2 RIMS3 NPW S100A14 OLFML2A FHOD3 METTL18 TMEM74B TP73 RLF HBA1 TMEM145 VWA5A ST14 HSF4 RCOR2 SLC25A37 CYP27B1 B3GNT3 PRG4 NTN3 ARG2 SPNS2 ZFP62 MAPK13 MARCHF9 RORC CFAP70 INHA SAA1 ZNF432 FNIP2 ZNF395 CLK1 MYL5 AZI2 TRIM9 PIGBOS1 NFKBIZ SLC39A8 LGALS8 VAV3 PLP2 ZIC2 MEF2A NOSTRIN ICAM1 ZNF292 KIZ FAM13A OTUD7A SERINC4 RPL10 DOT1L JAM2 C11orf96 CDK3 CEBPE NFIL3 SEC31B INHBA CXCL2 P4HA1 ANKZF1 DCUN1D4 CYP4F11 ADSS1 KCTD6 IRAK2 PPFIA3 PLAAT1 ATF4 SULT4A1 EFEMP2 ISM2 LY75 RAB20 CEMIP DHFR APPL1 TMEM45A PTGS2 UCN NUDT13 EFNA1 CSPG5 GAL3ST1 PITPNC1 EPS8L1 BACH1 TNNT1 MAPK7 NR6A1 DUSP6 GHDC PLAUR LRP2BP NSUN7 SLC68A1 SERPINE2 PFKFB4 MT-CO3 TRIB2 PIGH CFB NARF LRRCC1 PPAN-P2RY11 P2RY11 PLAGL1 SPTLC3 CCNG2 CATSPERZ ESR2 PHF21A CACNB1 DERL3 KDM3A AMIGO2 POFUT4 ITGA1 MAJIN SEC14L2 ANKRD12 FAM167A SULT1A4 TMEM45B BIK RBIS AASDH CSRP2 HPCAL4 WSB1 SACK1B SLC6A16 TTYH3 ZNF502 C2CD4A HK2 HLA-DQB1 ARID5A SYT7 AMT TIFA OFD1 LRRC10B LOX LAPTM5 GSDMB AIM2 SLC2A13 HLA-DMB AMN1 RRAGD ADGRB1 SP9 NEUROG2 DDN KDM4B BNIP3L ZNF354A NES TMEM107 PRR18 HOOK1 A4GALT CRTAC1 NAMPT CFI STMN3 ERBB3 MAF ATP8A1 RPS27 RHOU EFNA3 ARLN JPH1 NOX5 EPB41L2 FRMPD3 PLEK2 PLOD2 BRSK1 SLC5A3 SYDE1 C2CD4C CTSS GBE1 SULT1A3 CACNA2D1 ANGPTL4 RRAGA CHRD RPL21 PPFIA4 MT2A HCN3 SCD TLR2 LPIN3 CAMKV ZNF717 GPT HTRA3 AGPAT5 ARNT2 ZNF559 EGLN3 MAST1 FAM162A LRRC39 RNASE4 ARL14EPL CHRM4 TENT5C LRAT PIM1 OBSCN CREG2 RPS13 SNX33 KCNC3 GPRC5C MANBA SMTN MKNK2 CLEC2B ITGB4 ZC3H12A DRAXIN ITGA2 GIPC3 ZNF33B COL6A1 COL27A1 RELT DRC9 HDAC9 SIRPB1 WFDC2 AGER S100A9 PLIN2 PCSK1 INSIG1 G0S2 FLT4 SLFN11 FAM153A GJC1 APCDD1 CALHM6 COL9A2 RASEF PAG1 CXCL3 ZNF554 PHLDA1 EPOR HLA-DQA1 FAM156A PROS1 SNED1 C19orf38 CCNE2 KDM4C COL13A1 KIF21B PLEKHA5 FOXC2 GNG4 CXCL8 MMP17 IL17C HLA-DPA1 TLCD3A MYO5C SH3GL3 ARHGAP44 ZNF654 SELPLG CNOT2 NRTN MT1F HBP1 SEC14L6 NAV1 ADPRHL1 IZUMO4 ROBO4 FAM219A KLF10 PI3 SMC1B ELF3 ARAP2 WFDC3 TIMP3 AVIL GRAMD1B ZNF700 ITGA5 ACAP1 CCDC102B FGF11 TM4SF19 SGSM2 TRAF1 SYT5 PLA2G4D TNFRSF6B TPBGL RNF24 NCKIPSD KLHDC7B DCST2 TRIB3 SBNO2 CLDN7 TTC9B MT1X MB PCDH7 HLA-DRB5 CP MCTP1 SHISA2 ARRDC3 ITGB3 TMEM47 CLGN ITIH4 BEST1 LRP2 B4GALNT4 MYO1D BCL11B PRELID2 HLA-DRB1 LDHA VEGFA TCP11L2 P4HA2 NEK11 TLE6 CXCL10 IRX6 PRKAA2 WDR54 SEPTIN5 TMEM154 IPMK C17orf100 PLA2G6 OSCAR HILPDA PRRX1 BRME1 PROCA1 PLAU CNOT8 RELB GOLGA8B FMNL2 BRSK2 PER2 TNFAIP6 WDR89 CRPPA KIF1A FOXL1 CDH1 ETFBKMT EGR1 NIBAN1 FABP3 NOS3 CFAP96 GOLGA8N ZBTB25 RAB40C HCAR2 TSPAN18 SEMA4B PDK1 ZNF385A SLC1A1 RNF125 PDZD4 TIMP1 NKX2-1 HSP90B1 NIM1K NEDD9 NDRG1 ALDOC UAP1L1 NKAIN1 NRN1L TSC22D1 FOSL1 GPR146 ULK1 SCN1A FA2H LYPD5 IL33 PPP1R3B CLK2 ENO2 KCNK3 SLC8A2 CADPS2 CIMAP1B MRPS6 NPBWR1 RAB42 HLA-DPB1 MZF1 UPK3BL2 TFR2 PRTN3 GPANK1 SERPINB1 APBB3 SERPINA1 ADM2 TMEM238 MNMIP1 SRD5A3 PDGFB BLACAT1 PLEKHH1 EFNA2 IMMP2L TUBB2B NGEF SH3BP5 SWT1 KCTD11 DNER PIK3IP1 PRDM8 IGFBP2 RASAL3 MATCAP1 SHC2 TPBG JUN CATSPERQ PCP2 PRSS53 RAB3A ARHGAP45 GOLGA6L9 EXOSC9 SERPINE1 PNRC1 PGK1 ARRDC2 APLN JAKMIP3 CHI3L1 RPL23 MAML3 IL4R NPTX1 PCDH1 NFE2 PTPRH TSPAN5 ESRP1 BTG1 MT-CO1 RIMKLA ASCL2 ANK3 TNFAIP8 C8orf58 APBB1IP BMAL2 ACVR2B ARK2C SLC2A1 NAGS NRP1 ANKRD34B ADGRE2 HSPA6 DIPK2A LRRC75A TMEM158 KDM7A DDT CRLF2 SERPINB4 FCHO1 TPI1 PDE4A DOK3 ISG20 PFKFB3 SIRPA ITGA7 LMX1B MBOAT1 OSBPL10 DMC1 CLEC2D ATP2C2 PHC2 IL2RG FAR2 UCN2 YEATS2 LHX1 PHF21B APOLD1 ATG9B RHBDL3 FGB DCAF16 GBP5 YPEL1 SDC4 JMJD6 PKP2 MAP3K7CL ELOVL7 ZBTB8B CHST2 STC2 C4A SLCO1B3 CSRNP1 FIBCD1 LYPD3 SCG5 SLC25A36 ZFP36 SLC16A6 RALGDS GAPDH GOLGA7B KDF1 HOXA4 ZMAT1 AMN BIRC3
Column: Table1.xlsx-Cluster_6_RSEM_Counts-Supplementary_Table_1A_List_of_genes_and_their_RSEM_counts_in_3D_and_2D_samples

Genes (483): EP400 CNOT9 DUSP3 HERC2 CAMSAP3 RPL15 GOPC PTPN3 KPNA2 HNRNPF RPL10 KCMF1 SNRNP70 SARS2 AMY1B PXN MYH14 MEMO1 KRT6A HSP90AA1 STAT3 KRT71 H1-5 XRCC5 PSMC1 H2AC13 FASN CNOT6L UBR4 RPLP0 KRT31 CDC20 TOP1 AAMP KRTDAP AHNAK2 NEK1 RPS7 AMY1C TAF7 EIF4A1 LRRC15 SRSF7 KIFC1 KAT2B RACK1 G3BP2 ATAD3B DDX17 RPL13 SMU1 NOTCH2 FLG2 H2AC15 CCNA2 DDB1 HNRNPR KRT10 SLC12A8 PRRC2A CUL3 KRT77 TAX1BP1 EIF3C TAGLN RPS6 CAVIN1 MPG AMBRA1 AHNAK RPS27A ZC3H12A CKMT1B SMN1 HADHB ACTB CEP44 RPL18 BTBD2 DDX3X RAPH1 HNRNPUL1 UHMK1 RPL17 TPI1 CASP1 PKP3 EIF6 KRT13 TTN RPS14 AHCY STAU1 RPL36AL FZR1 ZFYVE9 EIF3CL EP300 RPS25 HADHA HSPA1A FAM193A CNOT1 MYO1B DNAJC10 RPL12 TJAP1 TNPO3 POMP KRT9 ARNT MAP7D1 ZER1 ALB RPL11 ABHD10 ZNF385A PSMB5 SF3B4 RPL8 DHX29 MYH9 SERPINB2 HNRNPA0 MAML1 SYNCRIP CPSF4 AIMP2 SEMA3C MYO5A OBI1 IARS1 LRP1 COPS6 PLOD3 UCHL5 CALM1 THBS1 OASL CCAR2 MVP RPL10L DDX11 SMARCB1 CNOT7 CNOT4 CORO1C SFPQ BTBD1 MOV10 CEP152 PLEKHA5 DSG1 RBL1 RPL35A PARP12 SUPT5H PLK1 EIF2S1 QPCT RPL10A HNRNPH1 BRD4 TAF1 HNRNPU ATP5F1A FARS2 CKAP4 HSPA1B RPS3A DYNC1H1 EIF3D EEF1B2 GSTP1 JMJD1C PPME1 TP53 PRKCQ CALM2 MYL6 LAMA3 RB1 PIP5K1A PTPN14 TSC1 ADRM1 SKP2 JUP DCD CFAP410 EEF1A2 PTGER3 VSIG8 IGF2BP3 PREP BANF1 UBE3A NOS3 NUCLEOLIN PSPC1 HNRNPA3 VDR S100A9 PABPC1 STARD13 RPS8 TRIP4 RPLP2 SCRIB HNRNPM DHX9 NXF1 RPL23 RPL36 ACTA2 HNRNPA2B1 ATP2A2 CAMK2G SRSF2 SF1 TFG DDX1 DSTN H2AC11 RBM19 XRCC6 TRAF6 ACTBL2 PRMT1 DIPK2A NR4A1 TAF6 RPL37A KRT24 AMY1A PDZD11 ZFR PLCG2 TRA2B AP3D1 MDM2 TEFM RPL35 PARP1 RPS16 ANXA2 UTRN ZFP91 TUBA4A KRT6B SPTAN1 ELOC FST H1-0 RPL32 PSMB9 H1-2 RPS24 KRT14 SPTBN1 TUBA1C ILF3 RPL38 MYL6B RPL4 CASP8 MYL12B RPS20 GPBP1L1 POLR1E SLC25A5 CSDE1 KARS1 TRIM24 ELAVL1 PLEC HSPA9 DSG4 GTF2B DIMT1 FRG1 ANKZF1 RPL24 HSPA5 SMAD2 AMY2B ABCF1 AJUBA FLNA HSPA8 MAPKAPK2 KRT2 DDX5 CNOT12 RPL30 DSP RPL31 RPL7A HIF1A TOPBP1 RPS4X CLTC PTPN13 FABP5 TNC AMY2A KRT5 TBP CNOT3 MTDH ZBED4 YWHAQ RPL21 TUBA1A TINAGL1 ERLIN1 LGALS3BP PDIA3 CAPRIN1 NAP1L1 PLOD1 CFL1 FSCN1 KRT6C KRT16 AKT1 PRSS3 H2AC16 BRCA1 TRAF5 CCT4 NPM1 ACTN4 RPS17 DRG1 TANC2 FGFBP1 H2AC12 PSMC5 HSPD1 ITGB4 RPS10 TUBB4B DNAJC1 RPLP1 C1QBP SRPK1 CTCF AASDHPPT RPS23 CDK3 CSTA CDK2 CFLAR NOTCH1 RPL19 SRBD1 RARS1 TUBB RPL27 COLGALT1 THUMPD3 RPL3 UFM1 DDX41 SERPINB4 RPL7 RBPJ RPS13 PSMA7 GAPDH PSME4 KRT33B FLNB SP1 GIGYF1 CDKN2A LAMC2 ERBB4 CUL2 CTCFL P4HB LARP1 CCT7 TSLIG3A SF3B1 MYH10 ILK UBB KRT3 RPL23A YBX3 MX2 DDX6 DARS1 TANC1 IVL TMF1 SELENBP1 MTA2 CASP9 KDM5C MCM5 G3BP1 FXR1 GADD45B CSTF1 COL7A1 GADD45A YWHAZ OAZ1 CCHCR1 PDXK TAF15 RPS5 CNOT2 KRT1 IFI16 LAMB3 HNRNPD GPS2 RPL22 RRBP1 WDR48 RPL28 CEBPB CKMT1A RPS2 HNRNPA1 CEP63 RPS19 RPS3 YBX1 EIF4E2 KRT17 RSL24D1 RPL6 TRIM21 EPRS1 H2AC14 ZHX2 RPL9 CDC5L EWSR1 EXOSC7 PPIA CAD RPS15A KRT75 H2AC17 KIF20A MYL9 CALM3 TUBB1 HNRNPK ILF2 ZNF446 UBC CPNE2 SRFBP1 CCT2 SRSF1 TFDP1 CREBBP RPS9 UBA5 GNB1L RPL13A SMAD3 BAIAP2 PTBP1 RTCA CAV1 FUS CEBPA PKM PSMD2 RBL2 EIF2S2 TBK1 VARS1 CNOT11 E2F4
Column: Table1.xlsx-Literature_interactions_E1_E2_E-Gene_Name

Genes (73): VLDLR RORA B4GALNT4 AMOTL2 CFB ENO2 CARMIL2 PLIN2 MB BNIP3 PPP1R3G EGLN3 PHLDA3 ARL10 ALDOC SLPI NTN4 EMP1 ALPP CHRD CLDN1 HSPB8 KISS1R PTHLH P4HA1 CACNB1 ADSS1 CDC42EP3 CRIM1 GADD45A HLA-DRA CASP14 PAPSS2 S100A9 PCSK1 THBS1 VGLL3 FGF11 CPA4 APLN SCD OSGIN1 CA9 ARHGAP45 ATG9B AK4 PECAM1 SPAG4 INSIG1 TUFT1 ARHGAP29 FAM162A HILPDA HLA-DQB1 SRD5A3 HLA-DRB1 EFEMP2 PFKFB3 KCNK3 C2orf72 WWC2 DNAH11 CCL28 IL7R PPFIA4 MXI1 WFDC2 ISM2 MNMIP1 PDK1 IL18 VEGFA SH3BP2
Column: Table5.XLSX-corrected_direction_3Dvs2D_79_g-Unnamed_1

Paper: PMC11347336
